Paper: PMC8957905 (part 2 of 3)
Source: Rummagene, which extracts columns of genes from supplementary tables. Genes are given as human symbols even where the study used another organism, and not in the table's order.

Column: Table1.XLSX-Input-Zebrafish
Caption: Click here for additional data file
Genes (448): AANAT, ABHD18, ACADM, ACOT1, ACTC1, ACTR5, ADA, ADAM8, ADPRHL1, AGPAT4, AGR2, AHCY, AK9, ALDOA, ALG1, ALG3, ALKBH5, AMY2A, AMY2B, ANKFY1, ANXA2, ANXA4, APEX1, AQP9, ARG2, ARIH1, ARK2N, ARPC5, ASCL1, ASNS, ASZ1, ATF3, ATG4C, ATIC, ATP1B1, ATP2A2, ATP5F1A, B4GALT1, BAIAP2L1, BCAN, BCS1L, BLNK, BMAL2, BRD2, BSG, BTC, BTG4, C5orf34, C8orf76, CAD, CAP1, CAPRIN2, CASP2, CASP7, CAT, CBX2, CCDC146, CCDC24, CCNA1, CCNA2, CCNB1, CCNB2, CCNH, CD53, CDC20, CDC27, CDC5L, CDH1, CDH2, CDH23, CDK7, CELA2A, CENPK, CENPN, CLDN4, CLDN6, CLEC4E, CNOT6, CRHBP, CRYBB2, CRYGA, CSTF3, CTHRC1, CTRB2, CYB5A, CYP11A1, DAO, DAZ2, DCAF10, DCTD, DCTPP1, DCUN1D5, DDX18, DDX19B, DDX27, DDX39A, DET1, DLL1, DNAI4, DNMT1, DPYSL5, DRC2, DTL, E2F6, ECD, ECT2, EFNB1, EIF1B, EIF6, ELAC1, ELAVL4, ENTPD2, ENTPD3, EOMES, EPHX1, ERBB2, ETFA, EXOSC6, F3, F8A1, FANCA, FBL, FBXL14, FBXO15, FBXO5, FECH, FEN1, FGB, FGF16, FGFBP3, FGFR4, FGG, FICD, FKBP9, FNBP1L, FOXA2, FOXN4, FURIN, FUT7, FZD2, G3BP1, GABRA4, GALC, GDF9, GEM, GEMIN4, GFER, GINS3, GJA9, GLRX5, GMNN, GOPC, GPI, GPS2, GRN, GSX1, GTF2A1, GTF3C5, GTSF1, GUCY1A1, H3C1, HABP4, HAPSTR1, HBE1, HEY1, HM13, HMMR, HNMT, HOXA11, HOXB13, HOXC13, HPF1, HPRT1, HPX, HSD17B12, HSD3B7, HSP90B1, HSPD1, HYOU1, IDH3A, IDH3G, IFI44, IFRD2, IFT122, IFT54, IGF1R, IMP4, IMPDH2, INS, IRF6, IRF7, JMJD6, JUN, KATNAL2, KBTBD4, KIF11, KIF23, KIFC1, KMT5B, KPNA2, KPTN, LAMC2, LEPR, LFNG, LGALS1, LGALS9, LIMK2, LLGL1, LMAN1, LONP2, LPIN1, LPL, LRRC42, LYPLA1, MAD1L1, MANBA, MAPK3, MB, MCEE, MCM2, MCM4, MCM5, MCOLN2, MCOLN3, MDH1, MDK, MED26, MEIG1, MELK, METTL8, MGLL, MIER3, MIS12, MKRN2, MLC1, MMP14, MMP9, MOS, MOV10L1, MPP1, MPZ, MRPL3, MRPS18B, MUS81, MX1, MX2, MYBPC1, MYC, MYL7, MYOG, NAP1L1, NCBP3, NCF4, NEK2, NET1, NEUROD4, NKX2-3, NME4, NMRK2, NONO, NPLOC4, NR4A3, NRARP, NRP2, NUMBL, NUP155, NUP50, NUP58, NUTF2, OCIAD2, ODAD4, OLIG3, OSBPL6, OVCH1, P2RX4, PA2G4, PAICS, PAQR5, PARS2, PAX6, PCGF1, PCNA, PDCD7, PDE6H, PDIA4, PDIA6, PDLIM4, PDP2, PELO, PER3, PEX12, PGLYRP2, PHEX, PHF23, PHF5A, PIH1D2, PIWIL1, PLEK, PLK1, PLXND1, POLA2, POLD1, POLD2, POLM, PON2, PPIH, PPP1R3B, PPP1R7, PPP2R2A, PRICKLE1, PRMT7, PRPF31, PRRG1, PRSS27, PRTFDC1, PSME3, PTN, PTPN6, PTRH1, PUS1, PUS7L, RACGAP1, RAD18, RAP1B, RBM7, RCC1, RFC5, RHOG, RIPK2, RIPOR3, RMC1, RMI1, RMP64, RPA2, RPL7L1, RPP14, RPS24, RRM1, RRM2, RRS1, RSAD2, RTF1, RUNX2, S100A1, SAP18, SART3, SASS6, SCAMP2, SCARB1, SDCBP, SEH1L, SH3BGRL, SHCBP1, SHMT1, SLBP, SLC16A3, SLC16A9, SLC25A51, SLC35B1, SLC35E1, SLC6A4, SLIT3, SMAD2, SMARCAD1, SMC2, SMC4, SMN1, SNRPA, SNRPB2, SNRPD3, SNUPN, SOX11, SOX14, SOX2, SOX4, SPACA9, SPAG6, SPATA4, SPINT1, SPOUT1, SPTAN1, SRPK1, ST6GAL1, STAM, STAT3, STK39, SUPT16H, SURF2, SYT4, TAC1, TACC3, TAF1A, TAF5L, TBP, TBPL2, TEKT2, TF, TGDS, THBS3, THOC3, THOC6, THOP1, TIMM9, TK1, TM2D1, TM9SF1, TM9SF3, TM9SF4, TMEM38A, TNFAIP6, TNPO2, TRABD, TRAIP, TRAM2, TRIP13, TRMO, TRMT11, TSPAN6, TUBA4A, TUBB, TYMS, UBA3, UBA52, UBE2H, UBE2W, UBL4A, UCHL1, UCK2, USP1, UTP11, VAX1, VCP, VIM, WDR75, XAF1, XRCC3, XRN2, YIPF7, YPEL4, YWHAQ, ZAR1, ZCCHC8, ZDHHC24, ZFAND5, ZMYND19, ZNF598, ZNF729, ZP3

Column: Table1.XLSX-Input-Lamprey
Caption: Click here for additional data file
Genes (1194): A3GALT2, ABCA13, ABCB6, ABCC4, ABCF2, ABCF3, ABCG2, ABHD3, ACAN, ACER2, ACKR3, ACTL6A, ACTN1, ACTR3, ACVR1, ADAM10, ADAMTS12, ADAMTS15, ADAMTS17, ADAMTS19, ADAMTS2, ADAMTS9, ADAR, ADGRA3, ADGRF1, ADGRF5, ADORA2A, ADRA2A, ADRB1, ADRB2, AKAP6, AKNA, ALOX5, AMPD3, AMT, AMZ2, ANGPT1, ANGPT2, ANKEF1, ANKRD34C, ANKRD6, ANO1, ANO4, ANO5, ANO6, ANO8, ANPEP, ANXA7, APH1B, APOB, APOL3, APOLD1, ARAP2, ARAP3, ARF4, ARF6, ARG2, ARHGEF19, ARHGEF3, ARHGEF7, ARID1B, ARPC4, ARSI, ASB2, ASB7, ASH1L, ASL, ASTL, ATF3, ATP12A, ATP5PF, ATP6V0A1, ATP6V1G1, ATP8B3, AXIN1, AZIN2, B3GALT2, B3GAT1, B3GAT2, B3GAT3, B3GNT3, B4GALNT1, BAALC, BAG2, BCAM, BCLAF1, BCO2, BDH1, BDNF, BEGAIN, BHLHE40, BHLHE41, BICC1, BICD2, BMP2, BOP1, BPGM, BRINP3, BTBD6, BTN3A3, BUB3, C11orf65, C18orf54, C1QBP, C1QC, C1QTNF5, C1QTNF7, C1QTNF9, C3, C3AR1, C8orf76, CA13, CACNA2D3, CALB2, CALD1, CALR, CAMK1G, CASK, CASP3, CASR, CAV3, CCDC102A, CCDC137, CCDC138, CCDC154, CCDC80, CCDC81, CCDC88A, CCN1, CCNA2, CCNB2, CCNE1, CCNO, CCT3, CCT4, CD109, CD22, CD27, CD40, CD82, CDC42EP4, CDCA7, CDCP1, CDH15, CDH23, CDH8, CDK2, CDK2AP1, CDK9, CEBPA, CELA2A, CELA2B, CENPE, CENPL, CEP112, CFAP52, CFAP95, CFB, CHAD, CHDH, CHRDL2, CHST4, CHST8, CHST9, CIB2, CIMIP2B, CLDN17, CLEC18A, CLIC5, CLIC6, CLPP, CLTC, CMIP, CMPK2, CNGB1, CNOT10, CNTFR, CNTN2, CNTN4, CNTN6, CNTNAP5, COL10A1, COL11A1, COL12A1, COL14A1, COL16A1, COL18A1, COL1A1, COL1A2, COL22A1, COL28A1, COL5A1, COL9A3, CORIN, COX17, CPB2, CPQ, CPSF2, CPT1A, CPXM2, CRB2, CREM, CRHR2, CRIM1, CRISPLD2, CRLF1, CROCC, CSF1R, CSF3R, CSNK2A1, CTNNB1, CTRB1, CTSA, CTSL, CTSZ, CUBN, CXCL12, CXCL8, CXCR4, CYB5D1, CYC1, CYCS, CYP17A1, CYP1A1, CYP2J2, CYP4B1, CYP7A1, CYP7B1, CYP8B1, CYSLTR1, CYSLTR2, DAB2IP, DALRD3, DAO, DAPP1, DCK, DCST1, DCTN4, DDOST, DDX18, DDX24, DDX49, DDX54, DDX55, DDX56, DEAF1, DENND5A, DENR, DHFR, DHX33, DIS3, DISP1, DISP3, DLX5, DMBT1, DMXL1, DNAH10, DNAH12, DNAH3, DNAH7, DNAJB11, DNAJC21, DNAL1, DNASE1L3, DNMT3A, DOCK9, DOK1, DOK7, DPCD, DPH3, DPH5, DPP3, DPP6, DR1, DRG2, DSE, DST, DTHD1, DTX3L, DUS2, DYNC2H1, DYRK2, DYRK4, DYSF, E2F7, EBI3, EBPL, ECE2, EDN2, EEA1, EEF1AKMT2, EEF1AKMT4-ECE2, EEPD1, EFCC1, EFHB, EFL1, EFNB3, EGR1, EHD3, EIF2B4, EIF2D, EIF2S1, EIF2S2, EIF3D, EIF3L, EIF4E, EIF4E2, EML5, ENDOD1, ENPP3, ENPP7, ENTPD2, EPAS1, EPC1, EPN2, EPRS1, EPS8, EPSTI1, ERCC6L, ERG28, ERICH1, ERLIN2, ESF1, ESRP2, ETFRF1, ETNK1, ETV7, EXD1, EXO1, EXOSC1, EXOSC10, EXT1, EXT2, EYS, F2, F2R, F2RL1, F5, F7, FABP1, FABP3, FAM110B, FAM171A1, FAM53A, FANK1, FARP1, FAS, FAT4, FAU, FBL, FBLN2, FBXO33, FBXO4, FCGBP, FERMT2, FGD3, FGD5, FGF3, FGF5, FGL1, FHL2, FHOD3, FILIP1, FKBP4, FLAD1, FLG2, FLNC, FLRT3, FLVCR1, FMN2, FMNL1, FMNL2, FMO5, FN3K, FN3KRP, FOS, FOSL2, FOXF1, FOXF2, FOXG1, FOXI1, FOXJ1, FREM2, FST, FTH1, FTSJ3, FZD3, G6PC2, GABBR1, GAL3ST1, GALK2, GALNT18, GALNT3, GALNT5, GALT, GARS1, GAS2, GATD1, GBP1, GBP2, GBP4, GBP5, GBP6, GCM2, GCN1, GCNA, GCNT1, GDF1, GEMIN4, GJA3, GJD3, GLE1, GLO1, GLP1R, GLRA2, GLS2, GNL3, GNMT, GOLT1B, GP2, GPC5, GPR119, GPR143, GPR146, GPR149, GPR18, GPSM2, GRB10, GRB14, GRM7, GRN, GSTA1, GSTCD, GTF2F2, GTF3A, GUCY1A2, H1-0, H1-5, H2AX, HAPLN4, HDC, HEATR1, HEBP1, HELZ2, HEPH, HHIP, HM13, HMCN1, HNRNPL, HOMER2, HOOK3, HRG, HRNR, HS3ST3A1, HS6ST1, HSP90B1, HSPA14, HSPA5, HTR4, HTRA3, IARS1, IFI27L1, IFT25, IFT54, IGDCC3, IGFBP3, IGFBP5, IGSF10, IGSF9B, IKBKB, IL17RA, IL6, ILF3, IMP4, IMPACT, IMPDH1, INHBA, INHBB, INS, INTS15, IPO7, IQGAP1, IRX5, ISG15, ITGA8, ITGB1, ITPKB, ITPRIP, IVL, JAG2, JAKMIP1, JUN, KANK1, KAT7, KAZALD1, KBTBD8, KCNAB1, KCNH8, KCNJ1, KCNK16, KCNMB3, KDM3B, KIF18A, KIF26B, KIT, KLB, KLC4, KLF1, KLHDC8B, KLHL14, KNTC1, KPNA2, KPNB1, KRT18, KRT8, KRT9, KRTAP10-12, KRTAP10-6, KRTAP4-2, KRTAP4-3, KRTAP5-4, KRTAP9-1, KY, KYNU, LAMA1, LAMA4, LAMA5, LAMB2, LARS1, LDB2, LDLR, LECT2, LEPR, LGALS12, LGALS9B, LHX1, LIFR, LIMD2, LMBR1L, LMNB1, LMO2, LONP1, LOXHD1, LOXL3, LPL, LRAT, LRP2, LRP8, LRRC17, LRRC24, LRRC3B, LRRN1, LRRN4, LRTM2, LSR, LTBP1, LTBP2, LTBP4, LTC4S, LTF, LTN1, LTV1, LYAR, LYN, LYPD6, LYVE1, LZTS2, MAB21L2, MACF1, MAFB, MAGED1, MAL, MAL2, MALSU1, MAMDC2, MAN2B1, MAP3K9, MARVELD3, MASP1, MASP2, MATN1, MBD2, MC3R, MC4R, MC5R, MCHR1, MCM2, MCM5, MCM6, MCMDC2, MDM2, MDN1, MECP2, MED15, MED9, MEGF6, METTL6, MFSD6L, MGAT2, MGAT4C, MGME1, MKX, MMEL1, MMP10, MMP13, MMP14, MMP15, MMP17, MMP9, MOB1B, MOB2, MORN5, MOSMO, MOV10, MOXD1, MPDU1, MPHOSPH10, MPZ, MPZL2, MPZL3, MRPL11, MRPL12, MRPL13, MRPL50, MSGN1, MSMB, MSS51, MUC1, MUC13, MUC21, MUC3A, MUC4, MUC5AC, MUC5B, MYBBP1A, MYD88, MYG1, MYH10, MYH11, MYH2, MYH3, MYH4, MYH7, MYH9, MYL12A, MYL12B, MYLK, MYO10, MYO16, MYO1C, MYO1D, MYO3B, MYOF, MYPN, NAA38, NAALADL1, NANOS1, NAPA, NAT10, NAT16, NAV2, NCAPH, NCDN, NCOA5, NDC80, NECTIN1, NECTIN3, NEFH, NEFM, NEK8, NETO1, NEURL3, NEUROD1, NFKBIE, NGEF, NIFK, NIPA2, NKD2, NLRP12, NLRP2, NLRP3, NME2, NMI, NOC2L, NOL10, NOL11, NOM1, NOP58, NOTCH1, NOTCH2, NPAS3, NPHP4, NPM1, NPY5R, NR1H4, NRF1, NRXN3, NTF3, NTM, NTNG2, NUBP1, NUCLEOLIN, NUF2, NUP107, NUP88, NXF1, NXPE3, NXPE4, OAZ1, OBSCN, ODAD2, OGFOD1, OIT3, OLFM4, OPRPN, OR10G9, OR1J4, OR1M1, OR2AG1, OR2AT4, OR2M3, OR51E1, OR52D1, OR5AC2, OR5AN1, OTOA, OTOL1, OXCT1, P2RY1, P2RY4, PADI1, PADI3, PADI4, PAK5, PAPLN, PAPOLA, PARG, PARP12, PARP14, PARP15, PARVG, PCDH7, PCDHB13, PCSK5, PCSK7, PDAP1, PDGFC, PDIA4, PDIA5, PDS5A, PFKFB3, PGD, PHB2, PHLDA3, PHRF1, PHYHD1, PIEZO2, PIF1, PIGK, PIGU, PIK3CG, PIK3R6, PINX1, PIPOX, PKD1, PKD1L1, PKD1L2, PKD1L3, PKD2, PKD2L1, PKHD1L1, PLA1A, PLA2G4F, PLBD1, PLCG1, PLCG2, PLEKHG1, PLG, PLIN2, PLK2, PLS3, PLXNA2, PLXND1, PM20D1, PNO1, POFUT3, POGLUT2, POLR2A, POLR3B, POMC, POMK, POR, POSTN, POU6F2, PPARGC1A, PPFIA2, PPP1R42, PPP2R5D, PPP3R1, PPT2, PRC1, PRDM13, PRDM7, PRDM8, PRG4, PRIM2, PRKCQ, PRKD1, PRMT7, PRNP, PROZ, PRR29, PRSS1, PRSS16, PRSS3, PSD, PSMB2, PSMD12, PTDSS1, PTGER2, PTGER4, PTGES3, PTGIR, PTGS2, PTPN1, PTPN13, PTPRB, PTPRC, PTPRK, PTTG1IP, PUS1, PWP1, PWP2, QRICH2, RAB5C, RAC1, RALYL, RANGAP1, RAP1A, RASEF, RASGRP3, RASL11B, RASSF10, RBBP4, RBCK1, RBM12, RBM12B, RBM25, RBM46, REL, RFT1, RGN, RGP1, RGS3, RGS9, RHBDF1, RHBDL2, RHOA, RHOB, RHOQ, RIN2, RIOX2, RMP64, RNF135, RNF17, RNF213, RNF220, RNH1, ROBO2, ROBO3, ROPN1L, RPL18A, RPL28, RPL32, RPL5, RPL7L1, RPN1, RPS12, RPS20, RPS27L, RPS3A, RPTN, RRBP1, RRP12, RRP7A, RRP9, RSL1D1, RSPRY1, RUNX1, RUNX2, RUVBL1, RXFP4, S100A1, SACK1D, SACK1H, SAMD1, SAMD9, SAMD9L, SARDH, SASH1, SCAPER, SCN3B, SCPEP1, SDC2, SDR39U1, SDS, SEC13, SEC22B, SEC23A, SEC23B, SEH1L, SELENOP, SEMA3D, SEMA5A, SENP8, SESTD1, SF3A3, SF3B4, SH3RF1, SHANK2, SHH, SHISA2, SHISA4, SHMT1, SI, SIAE, SIDT2, SIGLEC5, SLA2, SLC11A2, SLC12A2, SLC15A4, SLC17A5, SLC19A3, SLC1A2, SLC1A4, SLC1A5, SLC22A3, SLC22A6, SLC23A2, SLC25A25, SLC27A2, SLC28A3, SLC29A1, SLC2A11, SLC2A9, SLC30A7, SLC34A1, SLC38A2, SLC3A1, SLC40A1, SLC44A4, SLC47A2, SLC49A4, SLC4A11, SLC4A2, SLC5A1, SLC5A8, SLC5A9, SLC66A1, SLC6A11, SLC6A12, SLC6A14, SLC7A9, SLCO3A1, SLF1, SLIT3, SLX9, SMAD2, SMARCA5, SMARCAL1, SMARCE1, SMU1, SMYD1, SMYD2, SMYD4, SNN, SNRNP70, SNRPB, SNTB1, SOAT1, SORL1, SORT1, SPATA21, SPATS2, SPC25, SPEG, SPNS1, SPOP, SPRED2, SQOR, SRA1, SRFBP1, SRMS, SRP19, SSTR5, ST3GAL2, ST6GAL2, STAT4, STEAP4, STIP1, STK17A, STK38L, STOM, STOML2, STOX1, STRBP, STUM, STX17, STYX, SULT2B1, SUMF2, SURF4, SUSD4, SV2C, SVEP1, SYNE1, SYNPO2, SYT12, SYT13, TAAR1, TAAR9, TANGO6, TBC1D5, TBCK, TCOF1, TEC, TEP1, TERT, TESK2, TEX10, TEX2, TFB2M, TFCP2, TFPI2, TG, TGFBI, TGM2, THBS2, THBS3, THSD4, THUMPD3, TIE1, TIMCC, TIMM10, TIMM13, TIMM50, TIMP2, TIMP3, TK1, TLNRD1, TLR2, TMC7, TMCO6, TMED10, TMED2, TMED7, TMEM120A, TMEM147, TMEM151B, TMEM181, TMEM203, TMEM244, TMEM33, TMEM68, TMEM72, TMPRSS11A, TMPRSS15, TMPRSS9, TNC, TNFAIP6, TNFRSF17, TNFRSF21, TNNI1, TNPO3, TOMM40, TOMM5, TONSL, TOP1, TOP2B, TP53RK, TPM1, TPM4, TPO, TPSAB1, TPSB2, TRAK1, TRAPPC9, TRIB3, TRIM14, TRIM16, TRIM25, TRIM47, TRIM54, TRIM65, TRIM7, TRIM8, TRIT1, TRMT11, TRMT6, TRMT61A, TRMT61B, TRNT1, TRPC4, TRPM5, TRPT1, TRPV5, TSPAN13, TSPAN15, TSPAN3, TSR1, TTC28, TTLL4, TTN, TTPAL, TTYH2, TUFM, TXK, TYMP, TYRO3, U2AF2, UBA1, UBE2C, UBE2D2, UCK2, UIMC1, UMOD, UPF1, URGCP, URM1, USH2A, USO1, USP15, USP24, USP36, USP4, UTP15, UTP18, UTP20, VAV2, VAV3, VKORC1L1, VMP1, VWC2L, VWDE, VWF, WASL, WDR12, WDR26, WDR3, WDR36, WDR43, WDR46, WDR55, WDR7, WDR74, WDR75, WDR76, WDR77, WDR89, WDR93, WFIKKN2, WIPF2, WNT10A, XDH, XPNPEP1, XPOT, ZAN, ZAR1, ZBED1, ZBTB35, ZBTB39, ZBTB42, ZC3H13, ZCCHC3, ZFAND2B, ZFAND5, ZFAT, ZMYM1, ZMYND19, ZNF16, ZNF217, ZNF219, ZNF22, ZNF283, ZNF385B, ZNF676, ZNF710, ZNF775, ZNFX1, ZP2, ZP3, ZP4, ZSWIM5

Column: Table1.XLSX-Output-Lamprey_Zebrafish; Table2.XLS-DE_genes_zfishlamp_genecards_10-gene
Caption: Click here for additional data file
Genes (35): ARG2, ATF3, C8orf76, CCNA2, CCNB2, CDH23, CELA2A, DAO, DDX18, ENTPD2, GEMIN4, HSP90B1, IFT54, INS, LEPR, MMP9, MPZ, PDIA4, PLXND1, PRMT7, PUS1, RPL7L1, S100A1, SHMT1, SLIT3, SMAD2, THBS3, TK1, TNFAIP6, TRMT11, WDR75, ZAR1, ZFAND5, ZMYND19, ZP3

Column: Table1.XLSX-Output-Mouse_Rat
Caption: Click here for additional data file
Genes (436): ABCB1, ABHD8, ADAMTS1, AEBP1, AHCYL1, AK2, AKAP19, ALDOC, ANKRD28, ANXA1, ANXA11, APLNR, APRT, AR, ARAF, ARHGAP11A, ARMH4, ARPC1B, ARPC2, ARPC3, ATF1, ATL1, ATL2, ATP1A2, ATP1A3, ATP2B2, ATP6V0E1, AXL, BAX, BIN3, BNIP2, BTBD3, BZW1, C1QB, C21orf91, CADPS, CALCA, CALU, CAMK2G, CAMKK1, CAMTA1, CAPG, CAPN2, CARD19, CAVIN3, CCDC127, CCN2, CCND1, CCNG1, CD302, CD44, CD83, CD99L2, CDC42SE1, CDH10, CEND1, CFH, CHD6, CHGB, CHPT1, CHST2, CHSY1, CLASP2, CLDN10, CLEC7A, CLIC1, CLN5, CLSTN1, CMTM6, CNIH4, COL3A1, COL4A1, COL4A2, COL4A5, COLEC12, CP, CPLX1, CPOX, CRELD2, CRYZL1, CSTB, CTSB, CTSH, CTSS, CTSV, CTTN, CTTNBP2NL, CX3CL1, CYBA, DAB2, DACT3, DBP, DCN, DCUN1D4, DDAH1, DDR2, DDX21, DGKB, DGKG, DHRS3, DIPK1B, DIPK2A, DIXDC1, DNAJC27, DNAJC3, DNAJC6, DNM1, DUSP1, DUSP6, EDEM1, EEF1D, EEIG2, EHD2, EHD4, EIF1AY, EIF4A1, ELAVL1, ELK3, ELMOD1, ELOA, ELOVL4, ELOVL6, EMP1, ENPP2, ERMN, ETF1, EZH2, EZR, F13A1, FABP7, FAIM2, FDPS, FEZ1, FGF12, FGF13, FGF9, FGL2, FKBP5, FN1, FNDC3B, FRMD5, FXYD5, FXYD7, FYRD1, GABRA2, GADD45A, GAL, GCH1, GCNT2, GDA, GDAP1, GGH, GLIPR1, GLRB, GMFG, GMPS, GNAI1, GNAI3, GPD1, GPM6A, GPR34, GPR68, GPRASP1, GPRC5B, GPX1, GRIA3, GRM3, GSPT1, GUCY1B1, HEATR5A, HEXB, HHATL, HIF1A, HMGB2, HNRNPAB, HNRNPF, HOXB5, HS3ST1, HSPA1A, HSPB1, HSPB8, HTR2C, HYCC2, ID4, IER3, IER5, IFI30, IFITM2, IGFBP2, IL13RA1, IL1RAP, IL33, INA, INPP4A, IQSEC3, ITGB2, ITPRID2, JAM2, JPT1, KCND2, KCTD4, KIDINS220, KITLG, KLF6, KLHL4, LAMC1, LCP1, LDHA, LGALS3, LGI3, LGMN, LHFPL2, LIG1, LITAF, LMBRD1, LMNA, LPAR6, LRATD1, LRP11, LRRC4C, LRRFIP1, LSAMP, MAGEE1, MAP2K3, MAPRE1, MAPT, MCL1, MDFIC, MEMO1, MFSD6, MGP, MGST1, MRC1, MSN, MT1E, MT1H, MT3, MYT1L, NALCN, NAP1L2, NAP1L3, NAP1L5, NDRG4, NECTIN3, NEK6, NES, NFKBIA, NHP2, NIBAN2, NINJ1, NKIRAS1, NLN, NMT1, NPTX1, NQO2, NRCAM, NRXN1, NSF, NT5E, NTRK2, NUP93, NXPH1, OCLN, ODC1, OGFRL1, OGN, OPCML, OSTF1, OTUD1, OTULINL, P4HB, PABPC1, PACSIN1, PADI2, PANK1, PCDH20, PCDH8, PCDH9, PCLAF, PDGFRA, PDPN, PEG3, PF4, PFN1, PGRMC2, PIGA, PITPNM1, PLCB1, PLCB4, PLEKHH1, PLPP5, PLS1, PMEPA1, PNKD, PNMA8B, PPP1R14B, PPP2R1B, PPP2R2B, PPP3CB, PPTC7, PRKACB, PRKAG2, PRKCE, PRRT1, PRSS23, PSIP1, PSME2, PTBP1, PTGDS, PTPN12, PXN, PYCARD, RAB3A, RAB40B, RAB6B, RAB8B, RAC2, RACK1, RAD23B, RAI14, RAP2B, RAPGEF5, RBM3, RBMS1, RDH10, RGS5, RGS7BP, RHOC, RIOK3, RIT2, RNASE4, RND2, RPL10A, RPL18, RPLP0, RPSA, RRAS2, RUNDC3B, RUNX1T1, S100A10, S100A11, S100A13, S100A6, SAR1A, SAT1, SATB1, SCN7A, SEC11A, SEC61A1, SEC61B, SEL1L3, SERP1, SERPINB1, SERPINI1, SF3B1, SGK1, SGPL1, SHMT2, SHROOM2, SLC12A5, SLC1A1, SLC24A2, SLC24A3, SLC25A24, SLC39A1, SLC3A2, SLC4A4, SLC6A1, SLC6A15, SLC7A11, SLCO2B1, SLITRK1, SMARCA2, SNX7, SPARCL1, SPOCK2, SPOCK3, SQLE, SRGN, SRXN1, SSR1, SSR4, ST8SIA3, STAU2, STMN1, STT3B, STXBP1, SV2B, SYT1, TCEAL1, TGFBR1, THBD, THRSP, THSD7A, THY1, TLCD1, TM4SF1, TMEFF1, TMEM106B, TMEM150C, TMEM163, TMEM176A, TMEM176B, TMEM229A, TMEM35A, TMEM43, TMOD3, TNFRSF11B, TNFRSF12A, TNFRSF1A, TRIM2, TSPAN7, TSPO, TSPYL4, TTC3, TTLL7, TWF1, TXN, TXNDC17, TXNRD1, TYROBP, UBE2D3, UGT8, USP9X, VAMP1, VASP, VCAM1, VCAN, VRK1, VSNL1, WDR1, YBX1, ZDHHC2, ZDHHC20, ZFTRAF1, ZWILCH

Column: Table1.XLSX-Output-Mouse
Caption: Click here for additional data file
Genes (1654): A2M, AAK1, AARD, ABAT, ABCA1, ABCC9, ABCG4, ABHD2, ACER3, ACHE, ACLY, ACSL3, ACSL5, ACSL6, ACSS2, ACTA2, ACTN4, ACTR10, ACTR3B, ACVR1C, ACVRL1, ADAM12, ADAM17, ADAM22, ADAM23, ADAM9, ADAMTS5, ADAP2, ADARB2, ADCY2, ADCY5, ADCY7, ADCY9, ADD2, ADIPOR1, ADIPOR2, AFAP1L2, AFF1, AFF3, AGA, AGPAT5, AHI1, AHNAK, AHR, AIF1, AIF1L, AIFM3, AJAP1, AK4, AK5, AKAP13, AKAP5, AKR1B1, AKR1B10, ALDH1L2, ALDH5A1, ALG5, ALOX5AP, AMDHD2, AMOTL1, AMPD2, AMPH, AMY1A, ANAPC1, ANG, ANKRD12, ANKRD13A, ANKRD13D, ANKRD29, ANKRD34B, ANKS1B, ANLN, ANP32B, ANP32E, ANXA3, AP1S2, APAF1, APCDD1, APLP1, APLP2, APOD, APOOL, ARHGAP12, ARHGAP17, ARHGAP18, ARHGAP20, ARHGAP25, ARHGAP29, ARHGAP30, ARHGAP31, ARHGAP6, ARHGDIA, ARHGDIG, ARHGEF4, ARHGEF9, ARMC8, ARPP21, ARRDC4, ARSG, ASAH1, ASAH2, ASB13, ASNSD1, ASPH, ASXL1, ASXL3, ATAD1, ATAD2, ATCAY, ATF5, ATF7IP, ATG2B, ATG4A, ATP13A3, ATP2C1, ATP6V1G2, ATP7A, ATP8A1, ATP8B1, ATP9A, ATPAF1, AUH, AZIN1, B2M, B3GALT1, B4GALNT4, BACH1, BAG4, BAIAP3, BAK1, BAMBI, BANF1, BBOX1, BBS4, BCKDHB, BCL10, BCL11A, BCL11B, BCL2L11, BCL7A, BEND6, BEX2, BEX4, BGN, BICD1, BLVRB, BMERB1, BMP2K, BMP5, BMPER, BRCA1, BRI3BP, BRIX1, BRSK2, BRWD1, BTG1, BTRC, C14orf39, C16orf54, C1GALT1, C1QA, C1QL3, C1QTNF12, C1QTNF4, C1orf216, C1orf54, C2orf69, C4A, C4orf33, C6orf62, CA10, CA11, CA3, CA7, CABLES1, CABLES2, CACNA1B, CACNA2D1, CACNA2D2, CACNB4, CACNG2, CADM2, CALB1, CALCRL, CALN1, CALY, CAMK1, CAMK2A, CAMK2N1, CAMK4, CAMSAP1, CAND1, CAP2, CAPN10, CARTPT, CASKIN1, CASP12, CASP6, CASP8, CAV1, CAV2, CAVIN1, CBLN1, CBLN2, CBLN4, CBR3, CBX6, CCDC112, CCDC184, CCDC25, CCDC85A, CCDC86, CCDC91, CCK, CCND2, CCND3, CCNE2, CCNT2, CCNY, CCR5, CD151, CD180, CD300C, CD300LB, CD300LF, CD34, CD68, CD84, CD86, CD9, CD93, CDC14A, CDC42, CDC50A, CDCA4, CDCA8, CDH4, CDH5, CDH7, CDK14, CDK4, CDK5R1, CDK5R2, CDKL2, CDKN1A, CDKN1C, CDKN2C, CDS1, CDT1, CEBPB, CEBPD, CELA1, CELF4, CEMIP2, CENPQ, CEP192, CEP97, CFLAR, CGGBP1, CHD5, CHEK1, CHGA, CHIC1, CHIC2, CHL1, CHN1, CHN2, CHRNA7, CHST10, CHST11, CIAO2A, CIB1, CIDEA, CISD1, CIT, CKAP2L, CKAP4, CKLF, CKS1B, CKS2, CLDN5, CLGN, CLIP1, CLMN, CLSTN2, CLSTN3, CLVS2, CMPK1, CMTM3, CMTM5, CNDP2, CNN3, CNNM1, CNOT4, CNR1, CNTNAP2, CNTNAP4, COL19A1, COL25A1, COL5A2, COL5A3, COL6A1, COL6A3, COL8A1, COLGALT1, COPS9, CORO1A, COTL1, CPEB3, CPLX2, CPNE3, CPNE4, CPSF6, CRABP1, CRBN, CREBZF, CREG2, CRH, CRIP1, CRIP2, CRLF2, CRTAC1, CRTAP, CRYL1, CSF1, CSF2RA, CSF2RB, CSMD3, CSNK1G3, CSRNP3, CSRP2, CSTPP1, CTDSP2, CTNNA1, CTSC, CTSD, CTXN2, CUL2, CUL3, CUL4B, CUX2, CX3CR1, CXADR, CYB5R3, CYBB, CYFIP1, CYFIP2, CYGB, CYLD, CYP1B1, CYP46A1, CYP4V2, CYP4X1, CYP51A1, CYRIB, CYYR1, DAB1, DACH1, DAP, DBF4, DCAF5, DCC, DCLK1, DCLK3, DCP2, DCX, DDHD1, DDIT3, DDO, DDX19A, DDX25, DDX46, DECR1, DEF6, DENND11, DENND5B, DEPDC7, DERA, DERL1, DERL2, DGKK, DHCR24, DHCR7, DHRS1, DHX40, DIAPH2, DIAPH3, DICER1, DIRAS2, DISP2, DLAT, DLEU7, DLG2, DLG4, DLGAP2, DLK1, DMRTA1, DNA2, DNAJC1, DNAJC12, DNAJC28, DNER, DNM3, DOCK3, DOCK7, DOCK8, DPM1, DSCAM, DSN1, DTD1, DTYMK, DUSP3, DYNC1I1, DZIP1, DZIP3, EBF1, EBF2, EBF3, ECPAS, ECRG4, ECSCR, EDIL3, EFEMP1, EFHD1, EFNA3, EGFL6, EGFR, EGR3, EHD1, EIF1AX, EIF2AK2, EIF4EBP1, EIF4EBP2, EIF5A2, ELAPOR1, ELAVL2, ELAVL3, ELF1, ELFN2, ELOC, ELOVL7, EMCN, EML1, EMP2, EMP3, ENDOU, ENHO, ENOPH1, ENPP1, ENPP5, ENPP6, ENTREP2, EPB41L3, EPHA4, EPHA5, EPHA7, EPHB1, EPHX4, EPM2AIP1, ERAP1, ERGIC1, ERLEC1, ERO1A, ESAM, ESD, ESR1, ESRRG, ETS1, ETV1, ETV6, EXOC3, EXOC6, EXTL2, EYA4, F11R, FA2H, FABP5, FAM110D, FAM111A, FAM114A1, FAM120A, FAM120B, FAM131B, FAM13A, FAM149A, FAM163B, FAM169A, FAM174A, FAM241B, FAM76B, FAM81A, FAR1, FAT3, FBLN5, FBN1, FBXL16, FBXL2, FBXO30, FBXO41, FBXO44, FBXO45, FBXO9, FBXW7, FCER1G, FCGR1A, FCGR2A, FCGR2B, FDFT1, FERMT3, FGD4, FGF11, FGF14, FGFR2, FGFRL1, FIGN, FILIP1L, FKBP1B, FKBP7, FLI1, FLNA, FLRT1, FLT1, FLT3, FLYWCH1, FLYWCH2, FMOD, FNDC3A, FNDC5, FNIP2, FOXC1, FOXD1, FOXP1, FOXP2, FRRS1, FRZB, FSTL1, FSTL5, FTL, FUNDC2, FUT9, FXR1, FZD6, FZD7, G2E3, G6PD, GABARAPL1, GABRA1, GABRA3, GABRA5, GABRB2, GABRB3, GABRG1, GABRG2, GAD1, GAD2, GADD45B, GADD45G, GALK1, GALNS, GALNT12, GALNT13, GALNT2, GALNT4, GALNT6, GALNT7, GAS2L3, GASK1B, GBA1, GCC2, GDPD1, GFAP, GFRA1, GGPS1, GHDC, GHR, GIGYF2, GJC1, GJD2, GLA, GLCCI1, GLIS3, GLRA1, GNA13, GNAI2, GNAZ, GNB1, GNB5, GNG12, GNG13, GNG2, GNG3, GNG4, GNG5, GNG8, GNL1, GNS, GOLM1, GOT1, GPAM, GPC6, GPM6B, GPR101, GPR107, GPR135, GPR162, GPR22, GPR61, GPR83, GPR85, GPRIN2, GPSM3, GPX7, GPX8, GREB1, GREB1L, GRIA2, GRIA4, GRID1, GRIK1, GRIN1, GRIN3A, GRIP1, GRK2, GRK5, GRM5, GSDME, GSPT2, GUSB, H1-2, HAGHL, HAP1, HAPLN1, HAUS4, HBEGF, HCK, HDAC11, HDAC2, HDLBP, HECW1, HECW2, HELLS, HERC2, HERC3, HERC6, HEXA, HFE, HHEX, HINT3, HIP1, HK2, HLA-B, HLA-DQA1, HLF, HMBS, HMGA2, HMGCR, HMGCS1, HNRNPD, HNRNPUL2, HOOK1, HOXA10, HOXB6, HOXC11, HPCA, HPCAL4, HPGD, HPGDS, HS3ST2, HS6ST2, HSD11B1, HSPA12A, HSPA4, HSPA4L, HSPB6, HSPH1, HTATIP2, HTR7, ICA1, ID1, ID2, ID3, IDI1, IDUA, IER2, IFI35, IFIH1, IFIT2, IFITM1, IFNAR1, IFNAR2, IFNGR1, IFRD1, IFT70A, IGDCC4, IGF1, IGFBP6, IGFBP7, IGSF1, IKBIP, IL10RB, IL1RAPL1, IL6R, IL6ST, ILDR2, ILK, INCENP, INPP4B, INSIG1, INSYN2B, INTS10, IQCB1, IRAK4, IRF8, IRF9, IRGM, ISLR, ITGA6, ITGAM, ITGAV, ITGB3BP, ITGB5, ITIH3, ITSN1, JAG1, JMY, JPH3, JPH4, KALRN, KANK2, KANK3, KANK4, KATNAL1, KBTBD7, KCNA4, KCNAB2, KCNC1, KCNC2, KCNC3, KCND3, KCNG4, KCNH2, KCNIP1, KCNIP4, KCNJ12, KCNJ14, KCNJ3, KCNK6, KCNMA1, KCNMB2, KCNN2, KCNQ2, KCNQ5, KCNS2, KCNT1, KCNT2, KCTD10, KCTD21, KCTD7, KCTD8, KDELR2, KDR, KHDRBS2, KIAA0040, KIAA0319, KIAA0408, KIAA1217, KIAA1549L, KIAA1958, KIF21A, KIF22, KIF3A, KIF3C, KIF5A, KIFAP3, KIFC2, KIRREL3, KLC1, KLF10, KLF2, KLF4, KLF5, KLHL1, KLHL15, KLHL6, KRAS, KRR1, L1CAM, LACTB2, LAIR1, LAMB1, LAMP2, LANCL1, LAPTM5, LASP1, LBH, LCN2, LDLRAP1, LETM1, LGALS3BP, LGI1, LGR5, LHFPL4, LHFPL5, LHFPL6, LIMA1, LIMK1, LIN7A, LIN7B, LIN9, LIPA, LIX1L, LMO3, LMTK2, LNPK, LONRF2, LONRF3, LOXL2, LPAR1, LPCAT1, LPCAT3, LPP, LPXN, LRCH1, LRFN5, LRIG2, LRP1, LRP10, LRP1B, LRRC4, LRRC49, LRRC8A, LRRK1, LRRTM1, LRRTM2, LRRTM3, LRRTM4, LSS, LTBR, LUM, LUZP1, LXN, LY6E, LY6H, LY86, LY96, LYNX1, LYPD1, LYPD6B, LYSMD4, LZTFL1, MACROD1, MAD2L1, MAF, MAGI1, MAN1A1, MAN2A1, MANEAL, MANF, MAP2K4, MAP3K3, MAP6D1, MAPK1, MAPK10, MAPK8, MAPK8IP2, MAPKAPK2, MAPRE2, MARCKS, MARK1, MATK, MATN2, MAVS, MBLAC2, MCF2, MCM3, MCM7, MCUB, MDGA2, MED12L, MED13, MED14, MED25, MEF2C, MERTK, MFAP5, MFSD1, MFSD11, MGA, MGST3, MICAL1, MID1, MIDN, MIGA1, MINAR1, MKI67, MKLN1, MKNK2, MKRN1, MKRN3, MLEC, MMRN2, MN1, MOSMO, MOSPD2, MPEG1, MPP3, MPPED2, MRAP2, MRE11, MRPL33, MRPL35, MRPL52, MRPS14, MRPS6, MS4A6A, MSMO1, MSRB3, MTDH, MTMR7, MTPN, MTUS2, MTX3, MVD, MVP, MXRA7, MXRA8, MYADM, MYCBP2, MYH14, MYL11, MYLIP, MYO1B, MYO1F, MYO6, MYPOP, NAIP, NALF1, NANS, NAPB, NAPG, NASP, NCALD, NCAPD2, NCAPG2, NCF1, NCF2, NCKAP1L, NCOA7, NCOR1, NCS1, NDRG3, NDST1, NDUFS4, NECAB1, NECAB2, NECAB3, NECAP1, NEDD1, NEDD4, NEDD4L, NEGR1, NEK1, NELL1, NEXMIF, NFATC1, NFATC2, NFE2L2, NFKBIZ, NHLRC1, NHSL1, NIBAN1, NICN1, NIPA1, NIPAL2, NIPAL4, NIPSNAP1, NKAIN2, NKRF, NLGN1, NLRC3, NLRC5, NMRAL1, NOS1, NOS3, NOTCH3, NOTCH4, NOVA1, NOX4, NPB, NPL, NPNT, NPR3, NR2F2, NRAS, NRG3, NRIP2, NRIP3, NRN1, NRP1, NSDHL, NSMCE1, NT5DC1, NTAQ1, NTN1, NTNG1, NTSR2, NUAK2, NUDT11, NUDT6, NUP160, NUPR1, NUS1, OLFM3, OLFML3, OPA1, OPALIN, OPRK1, OPRL1, OSBPL1A, OSMR, P2RX7, P2RY13, P2RY14, P4HA3, P4HTM, PAIP1, PAK1, PAK3, PAK5, PANX2, PAOX, PAPPA, PAPSS2, PARD3B, PARM1, PARP3, PARP9, PARVB, PATJ, PBK, PBXIP1, PCDH10, PCDH11X, PCDH11Y, PCGF6, PCLO, PCMT1, PCNX2, PCOLCE, PCP4, PCP4L1, PCSK1N, PCSK2, PDCD6IP, PDE10A, PDE3B, PDE5A, PDGFRB, PDGFRL, PDIA3, PDK1, PDLIM5, PDS5B, PDXP, PDZD8, PER1, PEX13, PFDN2, PGLS, PGM2, PGM2L1, PGPEP1, PGR, PHF10, PHLDB2, PI4K2B, PIGM, PIM2, PIP5K1B, PITPNM3, PJA1, PJA2, PKIG, PKN2, PLA2G7, PLAC8, PLAT, PLAUR, PLCE1, PLCXD3, PLEC, PLEKHA1, PLEKHA8, PLEKHG2, PLEKHM1, PLEKHO1, PLK4, PLOD1, PLOD2, PLP2, PLSCR1, PLXDC2, PLXNB2, PLXNC1, PMP22, PNCK, PNMA2, PNP, PNPLA7, PODXL, POFUT2, POGLUT3, POLA1, POLB, POLD4, POU4F1, PPARGC1B, PPFIBP1, PPIB, PPIC, PPIG, PPIP5K1, PPM1A, PPM1L, PPP1R2, PPP1R9A, PPP3CA, PPP4R1, PRCP, PRDX1, PRDX4, PRDX6, PREPL, PRKAR1B, PRKAR2B, PRKCD, PRKCH, PRKCZ, PRLR, PROS1, PRPF40A, PRR18, PRRT3, PRRX1, PSD2, PSD3, PSME1, PTCHD1, PTGFRN, PTGR1, PTGS1, PTPN3, PTPRG, PTPRN2, PTPRT, PTX3, PVALB, PWWP3B, PYGL, RAB27B, RAB2B, RAB31, RAB32, RAB33A, RAB37, RAB3C, RAB3IP, RAB9B, RABGAP1L, RAD51AP1, RADIL, RALB, RALGAPA1, RAMP2, RANBP6, RAP1GAP2, RARRES2, RASGEF1A, RASGRF1, RASGRP1, RASGRP2, RBBP6, RBBP8, RBFOX1, RBL1, RBM4B, RBMS2, RBP1, RBP4, RBPMS, RBPMS2, RCAN1, RCBTB2, RCN1, REEP5, RELA, RELL1, RERG, RESF1, RESP18, REST, RFC4, RGL1, RGMB, RGS17, RGS19, RGS20, RGS4, RGS8, RHBDL1, RHBDL3, RHOBTB3, RHOJ, RIF1, RILPL2, RIMKLA, RIMS1, RIMS2, RIMS3, RIPK1, RIPPLY2, RNASEL, RNF112, RNF152, RNF157, RNF208, RNF214, RNFT1, RNMT, RNPEP, ROR1, RPH3A, RPL13, RPL22, RPL35, RPRD1A, RPS18, RPS19, RPS2, RPS25, RPS6KA3, RPS6KA5, RPS6KA6, RRAS, RREB1, RSPO2, RSU1, RTL8A, RTN1, RTP4, RUFY2, RUFY3, RWDD2A, RYR2, RYR3, S100A4, S1PR3, SACM1L, SAMD12, SAMHD1, SAP30, SASH3, SAV1, SC5D, SCAI, SCARA3, SCARB2, SCCPDH, SCN1A, SCN2A, SCN2B, SCN3A, SCN8A, SCRN1, SCRN3, SDC1, SDC4, SDF2L1, SDF4, SEC24D, SEC62, SEC63, SELENOH, SEMA3E, SENP6, SENP7, SERBP1, SERHL2, SERPINA3, SERPINB6, SERPING1, SERPINH1, SERTAD4, SETD5, SEZ6L2, SFMBT2, SFRP1, SFRP2, SFT2D2, SGIP1, SGPP2, SGSM1, SH3BGR, SH3BGRL3, SH3D19, SH3GL2, SH3GLB1, SH3KBP1, SHE, SHISA5, SHISA9, SHOX2, SHPRH, SIAH2, SIKE1, SIN3B, SIPA1L1, SIRT3, SKAP2, SKI, SLAIN1, SLC10A3, SLC11A1, SLC12A4, SLC12A9, SLC14A1, SLC16A2, SLC16A6, SLC17A6, SLC22A17, SLC25A12, SLC25A14, SLC25A20, SLC25A36, SLC29A4, SLC2A1, SLC2A13, SLC31A1, SLC32A1, SLC34A3, SLC35D3, SLC35F1, SLC35F3, SLC35F4, SLC38A9, SLC39A14, SLC39A8, SLC44A1, SLC44A2, SLC45A4, SLC48A1, SLC4A10, SLC60A1, SLC6A5, SLC6A6, SLC6A8, SLC7A10, SLC7A2, SLC7A4, SLC7A5, SLC8A1, SLC8A3, SLC9A5, SLIT2, SLITRK2, SLITRK4, SLK, SMAD3, SMAD5, SMAGP, SMO, SMS, SNAP23, SNAP91, SNCA, SNPH, SNX16, SNX5, SOCS2, SOCS6, SOD2, SORBS1, SORCS1, SOS1, SOX17, SOX8, SPAG1, SPATA6, SPCS3, SPECC1, SPG21, SPHKAP, SPINT2, SPOCK1, SPP1, SPRY3, SPTLC2, SRI, SRR, SRSF7, SS18L1, SSBP1, SSBP2, SST, ST13, ST3GAL5, ST6GALNAC4, ST6GALNAC5, ST8SIA1, STAM2, STARD4, STARD8, STEAP2, STK17B, STMN3, STON1, STT3A, STX1B, STXBP5, STXBP5L, STXBP6, SUB1, SULF1, SULF2, SULT4A1, SUMF1, SUSD2, SVIL, SYBU, SYCE2, SYDE2, SYN1, SYN3, SYNGR1, SYNGR2, SYNGR3, SYNJ1, SYNPR, SYP, SYT16, SYT2, SYT7, SYT9, TACR3, TAF7, TAF9B, TAFA1, TAPBP, TARDBP, TBC1D8B, TCF19, TCIRG1, TCN2, TEAD1, TECR, TEK, TENT2, TENT5A, TENT5C, TESC, TET1, TFAM, TFDP1, TFPI, TGFBR2, THAP2, THBS1, THNSL1, THRAP3, TIAL1, TIPARP, TIRAP, TJP1, TLCD2, TLCD3B, TLN1, TLN2, TM7SF2, TMCC2, TMCC3, TMED3, TMED8, TMEFF2, TMEM123, TMEM130, TMEM140, TMEM14A, TMEM164, TMEM169, TMEM178A, TMEM179, TMEM179B, TMEM229B, TMEM25, TMEM59L, TMEM64, TMEM86A, TMPO, TMTC1, TMTC4, TMX4, TNFAIP1, TNFAIP2, TNFAIP8, TNFRSF1B, TNK2, TNPO1, TOMM70, TOP2A, TOPBP1, TOR1AIP2, TOR2A, TOR3A, TOX2, TP53BP1, TPM2, TPM3, TPPP, TPPP3, TPRKB, TPX2, TRAM1, TRAM1L1, TRANK1, TRDMT1, TRHR, TRIM23, TRIM32, TRIM36, TRIM37, TRIM66, TRIM9, TRNP1, TRPC5, TRPM3, TSGA10, TSHZ2, TSPAN4, TSPYL1, TSPYL5, TSSC4, TTC39A, TUBA8, TUBG2, TXNIP, UAP1L1, UBA6, UBAP2L, UBE2E3, UBE2I, UBE2J1, UBE2L3, UBE2O, UBE2QL1, UBE2V2, UBE3A, UBLCP1, UBR1, UBR3, UFM1, UGDH, UGGT1, UNC5B, UNC5D, UPP1, UPP2, UQCR10, USP11, USP13, USP14, USP29, USP30, USP31, USP33, USP53, UTP6, UVRAG, UXT, VAMP2, VAMP4, VAMP8, VAPB, VASN, VAT1, VCL, VEGFD, VIP, VLDLR, VPS13A, VPS13C, VPS18, VSIR, VSTM2A, VSTM2B, VWA1, VWA5A, VWC2, WAC, WAPL, WASF2, WDHD1, WDR17, WDR33, WDR37, WDR47, WIPF1, WNK2, WWP2, WWTR1, XBP1, XPO7, YAP1, YKT6, ZBTB11, ZC3HAV1, ZCCHC12, ZCCHC18, ZDBF2, ZDHHC17, ZDHHC18, ZDHHC22, ZFAND3, ZFHX4, ZFP14, ZFP36L1, ZFP36L2, ZIC5, ZMAT1, ZMAT4, ZMIZ1, ZMYM2, ZNF207, ZNF23, ZNF248, ZNF292, ZNF318, ZNF354B, ZNF383, ZNF420, ZNF483, ZNF496, ZNF563, ZNF566, ZNF654, ZNF7, ZNF711, ZNF804A, ZNF827, ZNRF2, ZRANB3, ZSCAN18, ZWINT, ZXDB, ZYG11B
